Paper: PMC3537563
Gene lists read by software from the paper's tables and supplementary files (Rummagene). Names were converted to human gene symbols, whatever the organism studied; row order is not kept.

Column: 1471-2164-13-275.nxml--Gene_symbol
Caption: clustering, gene ontology, and significant signaling pathways. Using microarrays containing approximately 18,400 mRNA transcripts, 34**2**  Genes downregulated by Tax (fold change ≥ 2.0, p < 0.05)ANP32AEID1PAIP1RBM4SFRS7SR140BCLAF1IMPACTLSM5MRPS14SUB1ZNF623BRIP1TTF2PDE1APDE3APRKCISRIDDX58IFI44DDX60IFIT3IFIT2IFIT1OASLCARD10MAD2L1KIF11NF2SEP11CENPFBMP2DAB2FGF2PCSK1CD24PKP2COL14A1H2AFVCNGB1SCNN1AANO2CHRNA9SORBS1STEAP4ACSL4FBXO3HERC6DZIP3HERC5NIP7PPLADKDIO2PICALMMETAP2HIP1RERAP1
Genes (57): HIP1R DZIP3 DDX60 HERC6 ERAP1 CENPF DAB2 PRKCI METAP2 SORBS1 PICALM KIF11 ZNF623 FBXO3 TTF2 U2SURP DIO2 CNGB1 COL14A1 BRIP1 ANO2 IFIT2 PDE3A BMP2 SUB1 HERC5 SCNN1A BCLAF1 IFIT1 STEAP4 SRSF7 H2AZ2 OASL EID1 PAIP1 LSM5 ACSL4 ADK CD24 SRI CHRNA9 MRPS14 FGF2 IFIT3 NIP7 IMPACT RBM4 PCSK1 NF2 RIGI IFI44 PDE1A CARD10 PKP2 PPL ANP32A MAD2L1
